Paper: PMC10029091
Source: Rummagene, which extracts columns of genes from supplementary tables. Genes are given as human symbols even where the study used another organism, and not in the table's order.

Column: v1.xml-Table_1-Gene
Genes (8): PKD1, PKD1L1, PKD1L2, PKD1L3, PKD2, PKD2L1, PKD2L2, PKDREJ
